Paper: PMC6491484
Gene lists read by software from the paper's tables and supplementary files (Rummagene). Names were converted to human gene symbols, whatever the organism studied; row order is not kept.

Column: 42003_2019_386_MOESM4_ESM.xlsx-hPIN1_-_Cytoplasm-Unnamed_3
Caption: To search for Pin**1**  Supplementary Data 1
Genes (88): RPSA, PCNA, MYL12A, IQGAP1, UBA52, LMNA, HSP90B1, NEDD4L, TCP1, ALPL, H4C1, PHGDH, SERBP1, GSN, MYH10, ACTA2, CTPS1, HNRNPU, ENO3, PSMC6, TPI1, LDHA, PCBP1, RPS3, DDX3X, RPS14, NEDD4, ACTBL2, TUBB2B, HNRNPF, HSPA8, PSMD11, MYH9, RPS18, TUBB4B, HNRNPK, PPP2R1B, HSPD1, TUBB6, VCP, KPNB1, FLNA, SAMHD1, TAGLN2, FLNB, EIF4A2, TUT4, ARF3, RPL7A, YWHAE, AP1B1, GAPDH, THAP2, EEF2, PIN1, EEF1A1, AMD1, ACTG1, GLG1, CCT2, TUBB, EEF1G, HSP90AA1, PSMC3, H2BC3, CSE1L, RPS7, IPO5, BMX, NPM1, PGAM1, YWHAG, ANXA1, CDC42, MYL6, CLTC, CCT4, MTAP, TSKS, PKM, HSPA1L, TXN, VARS1, TUBA1C, HSP90AB1, HSPA5, ACTN4, EFTUD2

Column: 42003_2019_386_MOESM4_ESM.xlsx-hPIN1_-_Nucleus-Unnamed_3
Caption: To search for Pin**1**  Supplementary Data 1
Genes (92): SPIN1, DES, RPL7A, SNRNP200, FLNA, RPS3A, RPS16, RPL24, EFTUD2, EIF4A2, RPS8, HNRNPF, MYL6, ACTA2, HSPA5, KCTD5, NPM1, RPS13, HNRNPA3, VIM, FLII, PLEC, HSPA9, H2AC12, RPSA, HSPD1, RPL31, HSPA8, PRPF4, PKM, TUBB, CLTC, PRPF31, CALD1, TUT4, CANX, TMOD3, ACTR3, EEF1A1, TAF4, HNRNPM, ACTBL2, RPL23, IQGAP1, STK38, TUBA1C, SRSF1, MYH10, DBN1, RPS4X, RPS18, RPL11, DDX39A, MATR3, ACTN4, RPS7, HNRNPH2, DDX17, DDX3X, TUBB2B, ACTG1, HNRNPU, PRPF8, LIMA1, SYNCRIP, EEF1G, PTBP1, HNRNPK, PIN1, GSN, RPS3, HNRNPC, RPS25, NOP56, RAB7A, ELAVL1, MTHFD1L, MYH9, MYL12A, RPS14, FLNB, HSP90B1, RPL8, HNRNPR, TUBB4B, LMNA, TOP2A, RUVBL2, RUVBL1, H2BC3, RPL13, NOP58

Column: 42003_2019_386_MOESM4_ESM.xlsx-Control-Cytoplasm-Unnamed_3
Caption: To search for Pin**1**  Supplementary Data 1
Genes (32): TOP2B, TUT4, FLII, TUBB4B, SIRAL1, TXN, TUBB, ACTA2, ANXA1, MYH9, LYZ, GAPDH, TMOD3, HNRNPR, PIN1, TUBA1C, TUBB2B, DDX39A, DNM1, UBA52, RPS3, H2AC12, H2BC3, PHGDH, EEF1A1, CHD3, KPNB1, EIF4A2, ACTG1, ALDH18A1, CERCAM, PIP

Column: 42003_2019_386_MOESM4_ESM.xlsx-control-Nucleus-Unnamed_3
Caption: To search for Pin**1**  Supplementary Data 1
Genes (17): LYZ, PIP, GAPDH, SIRAL1, PLEC, ACTG1, H2AC12, HERC5, DNM1, TUT4, LMNA, UBA52, GLG1, HSPA1L, EIF4A2, HUNK, ACTA2
